Paper: PMC11698707
Source: Rummagene, which extracts columns of genes from supplementary tables. Genes are given as human symbols even where the study used another organism, and not in the table's order.

Column: 262_2024_3916_MOESM1_ESM.pdf-0-FGFR3
Genes (36): ZEB2, UPK2, PPARG, KRT5, EGF, VIM, TNF, ERBB3, AR, ZEB1, CTLA4, FOXA1, CD47, STAT3, FN1, S100A9, KRT14, TWIST1, KRT20, CDH1, S100A8, CDH2, DCN, KRT16, SOX2, GATA3, EGFR, CD24, MRC1, ERBB2, TGFB1, UPK3A, S100A4, ENO2, KRT7, CD44

Column: 262_2024_3916_MOESM1_ESM.pdf-1-EPCAM
Genes (34): SOX9, FLT1, FABP4, TNFRSF9, COL3A1, CD163, S100A7, KRT6B, TAGLN, CD34, MMP14, TPM2, FOXP3, GPX2, ALDH1A1, CLDN4, MSR1, VTCN1, PDPN, SNAI2, TFAP2C, CHGA, KRT19, UPK1A, PGM5, COL1A2, XBP1, CHGB, TOP2A, CD68, DSG3, CD14, ACTA2, PECAM1

Column: 262_2024_3916_MOESM1_ESM.pdf-3-gene
Genes (5): CXCL11, CCL3, CXCL10, CXCL9, CCL4
